Paper: PMC4931446 (part 1 of 3)
Source: Rummagene, which extracts columns of genes from supplementary tables. Genes are given as human symbols even where the study used another organism, and not in the table's order.

Column: srep29046-s12.xls-79_genes_MEME-50_genes_AMD_up_compared_to_AMD_down
Caption: Supplementary Table S11
Genes (8): MEF2D, NOBOX, IRF8, AIRE, ZBTB4, VSX2, FOXP2, MEF2A

Column: srep29046-s12.xls-79_genes_MEME-50_genes_AMD_up_compared_to_shuffled
Caption: Supplementary Table S11
Genes (22): MYF6, SP4, MAZ, STAT2, FOXF1, BPTF, WT1, SPI1, RREB1, MEF2D, TBX5, FUBP1, TCF12, ELF2, FOXJ3, KLF4, IRF8, MEF2A, FOXC2, FOXD3, EPAS1, FOXO3

Column: srep29046-s12.xls-79_genes_MEME-50_genes_AMD_down_compared_to_AMD_up
Caption: Supplementary Table S11
Genes (18): RXRA, ZIC1, ETV4, NR1H4, TBX3, HSF1, PPARA, ZIC2, FOXI1, MAF, ZIC3, TLX1, HAND1, KLF1, SMAD4, RBPJ, FLI1, RUNX1

Column: srep29046-s12.xls-79_genes_MEME-50_genes_AMD_down_compared_to_shuffled
Caption: Supplementary Table S11
Genes (44): FLI1, SMAD2, SP1, E2F4, SP3, HSF1, TBX3, ETS1, KLF1, E4F1, SPIB, FOXO3, SPI1, EPAS1, FOXJ3, ZIC2, IRF3, IRF5, IRF4, TBP, TBX5, KLF4, RARG, FOXF1, KLF8, RUNX1, IRF1, FOXO1, E2F6, TFDP1, NR3C1, HEY2, ETV4, PURA, SP4, WT1, CDX2, E2F1, FOXC2, ATF1, KLF15, SRY, FOXM1, HMGA1

Column: srep29046-s12.xls-506_genes_MEME-AMDUP1_2FCComparedWithAMDDOWN
Caption: Supplementary Table S11
Genes (23): CXXC1, MYCN, IRF7, TEF, BMAL1, LHX3, CDX1, TFEB, HNF1A, MECP2, HINFP, PRRX2, E2F2, ARNT, NRF1, E2F3, MYC, SOX5, HIF1A, AHR, MBD2, IRF3, CDC5L

Column: srep29046-s12.xls-506_genes_MEME-AMDUP1_2FCCompared_with_Shuffled
Caption: Supplementary Table S11
Genes (91): PAX5, IRF4, WT1, IRF8, CREB1, EGR4, NR3C1, RREB1, TGIF1, MYOD1, FOXJ2, TCF12, TEF, E2F6, IRF3, KLF15, ATF6, FOXF2, RUNX2, E2F4, RARG, BPTF, SP4, MYF6, NR2F6, MZF1, SP1, FEV, EGR1, MYC, EGR2, FOXO4, KLF4, FLI1, ATF5, FOXD3, ATF1, SP2, TFE3, FUBP1, TBP, ETV4, ARNT, IRF1, IKZF1, KLF1, FOXF1, ELF1, ETS2, KLF3, SPI1, ZFX, SPIB, JUNB, STAT2, PRDM1, ARNT2, TFEB, SNAI2, SRY, IRF7, MEF2D, ETS1, FOXP3, SMAD2, FOXP2, E2F1, TFDP1, RXRB, HMGA1, FOXM1, E4F1, IRF2, TBX5, NRF1, FOXJ3, MAZ, HEY2, EPAS1, MEF2A, ELF2, ELF5, SNAI1, FOXI1, FOXO3, MAFA, TBX2, SP3, FOXO1, PURA, FOXC2

Column: srep29046-s12.xls-506_genes_MEME-AMDDOWN1_2FCComparedwithAMDUP
Caption: Supplementary Table S11
Genes (22): GCM1, HSF1, TBX5, EBF1, ETV5, CSTA, SMAD1, GLIS3, BCL6, NR3C2, NR5A2, NR4A3, ETV4, RXRA, HAND1, INSM1, EGR3, NR1H4, ZIC2, GLI3, ETS1, ESRRA

Column: srep29046-s12.xls-506_genes_MEME-AMDDOWN1_2FCComparedwithShuffled
Caption: Supplementary Table S11
Genes (104): FOXA1, EHF, ALX1, STAT3, WT1, OTX2, KLF15, FOXF2, FOXO4, ZFX, PAX5, CREB1, SPI1, E2F1, TBX5, FOXA3, IRF3, FOXO3, HMGA1, ZFHX3, TGIF1, KLF1, MAZ, FOXO1, EGR3, IRF5, ATF5, ELF3, CREM, IRF7, FOXF1, EPAS1, RREB1, RUNX2, TBP, MEF2A, TFCP2, IRF1, FOXD3, E2F6, GABPA, STAT1, SPIB, ARNT2, NR3C1, SP1, ELK1, HES1, HSF1, ETS1, NRF1, BPTF, STAT4, ATF6, REST, FOXP3, ETV4, HAND1, ETS2, IRF8, KLF3, SP2, TFDP1, FOXA2, FEV, SMAD1, EGR1, ELF5, KLF4, FUBP1, ATF1, IRF2, MEF2D, PURA, NR0B1, FOSL1, FOXJ2, MEF2C, IKZF1, MAFA, SP4, ELK3, CDX2, FOXM1, IRF4, SMAD2, EGR2, ETV5, ZIC2, STAT2, E2F4, FLI1, MYOG, FOXJ3, SP3, EGR4, ELF1, FOXC2, PRDM1, ZIC1, ELF2, HEY2, KLF8, SRY

Column: srep29046-s11.xls-2165_GSEA_TF_only-Unnamed_1
Caption: Supplementary Table S10
Genes (1903): IRAG1, ZBED11, RGS13, NNT, ACSM2A, OGFOD1, EVI2B, OR5AR1, ZSCAN31, CTDSP2, ZFC3H1, PHKG1, FAIM2, SSMEM1, MYO1E, ABCB4, NAGK, NSUN4, DDR1, IGFBP1, DBH, TSPAN5, SPINT3, NDUFAF2, ADISSP, MAZ, CERS4, OSGEPL1, CIAPIN1, GABPB1, SOX10, PROKR1, SCG2, BBS4, SLC39A7, KRTAP4-3, NRG4, CLIC3, EIF4A1, PDCD2, THAP9, AFG2B, LMNTD2, COL11A1, RBPJL, CHD1, CD72, RRP12, TMEM33, IFT88, PDE1B, KIAA1671, PRG2, RNF157, KLHDC7B, RABEPK, MAF, JAK1, GRIK4, RNF185, DBP, OR10P1, EBP, GATAD2B, PDE4D, H2AC8, APEX2, PGM3, TBC1D10A, ADAMTS1, CCM2L, PCBP4, MCCC1, SMURF1, IFT20, WDR6, IL2RG, AGAP2, DEFB105A, RRH, SANBR, CHRNA9, GPN3, PLXNB1, PIN4, ARL5B, SNX10, PLEKHG1, UROC1, IL9R, PLA2G6, LPIN3, COMP, TTC22, KCNIP3, KCNIP4, MRE11, TBX6, CEP83, ETS1, MRGPRF, SIRT3, SUN1, NRROS, NPFFR1, CCDC146, LACC1, PPP6C, DPT, TSHB, CDK5RAP3, TAS2R42, ITFG1, KIR2DL1, SELENBP1, CYP4F11, TCTN1, SLFN12, SF3A1, OR6S1, CD3D, MCTP1, AGFG2, FCRL2, PAXBP1, LACTB, OR1L1, ADIPOQ, RAMP1, KLF2, FTO, FPGT, ZFP41, PLAU, KIR2DL4, RHOF, MAP3K10, STT3A, PRADC1, JAG2, DCUN1D1, FGFBP2, ZXDA, SLC52A3, NOP14, RASGRP1, MRGPRD, KBTBD11, SLAMF6, PHACTR3, SOX17, FNDC3B, CPED1, SLC9B1, TSPAN3, STAMBPL1, CYGB, E2F5, CARD18, C2CD2, POLG2, PHIP, CRH, ZNF274, ELF2, BANK1, BAIAP2L2, CMKLR2, BOK, FOXO1, ALDH5A1, OR2H2, ATXN10, EBLN2, ZNF358, ZUP1, SH2D1B, ARHGEF9, ZNF696, TMC6, XIRP2, IRF2, PDGFRB, MYF5, ZFY, CERS6, CCR2, ZEB2, IFT74, MUCL3, OLR1, MLLT11, PRMT2, IL7R, BCL2L15, TFEC, MAGEA6, TSPO2, AKR7A3, PLEKHF1, SIDT1, EVPL, GPR19, KALRN, SEMA5A, CD82, PIK3C2B, RRAGD, PPIG, CNPY4, KBTBD4, ZHX2, COQ10A, VPS37A, BCL11A, DMRT1, DCC, NGRN, GPM6A, ECHDC1, ALOXE3, PSMA2, AFF2, RNASEH2B, TRPC5, CTSW, PRPS1, PORCN, HHIPL2, DUSP10, HILPDA, MAMSTR, CLTCL1, ZER1, OPRL1, CCSAP, CAPN15, ARHGEF5, NT5C1A, PTGDR2, EPB41, CST8, XPO6, PSMD12, SLC6A1, LRP4, FAM110A, RSRC2, DCDC2, REL, LCK, MIA, KIR2DS2, PPP1R37, GRK1, POMGNT1, PPP1R35, SLFNL1, CCDC88A, PPP1R14A, LARGE2, CCDC30, PKIG, POLR2F, CARHSP1, BLM, PIGU, STEAP1B, ENTPD2, MRPL36, PPP1R13L, MIF, DTYMK, SLC25A40, ARID5B, ZC3HAV1, KLRB1, DSC1, CEP162, CCR8, KLHL22, S1PR1, RAB12, BAIAP2L1, EBF1, SAMD3, HMGB2, CDH4, DLGAP5, CFAP92, DDX31, JAK2, OR1D2, ZFYVE16, PAIP2B, NUFIP1, GOLGA4, GMPS, TMEM42, SLC38A5, ZNF549, KLF3, SHISAL2A, CD2, PITRM1, GRB2, LRRC56, GRIPAP1, NLRC3, PLXNA1, ELK1, LINGO4, FOSB, KYAT1, TIGIT, ZSWIM6, AKR1C3, SREK1, ZNF117, SOCS6, OSBP2, BORCS6, TCF20, MEN1, U2AF1, GJD3, IL2RA, VPS29, UGT2B15, OR4D10, SLC22A15, FADS1, TMEM176B, ZDHHC21, ACVR2A, SLC15A2, MYOF, MLLT6, OR5AS1, PPFIA1, RNF167, BEX4, ADGRG4, HASPIN, COL4A2, FGFR4, NABP2, C16orf54, WSB1, RNASEH2C, GIPC3, BCL2, STK17A, VPS26A, KLC4, ABHD1, PLXNA3, PRAP1, AK3, ADGRB3, TARP, EVA1A, OR6B2, TCF25, PRDM9, CCDC141, RTN3, CDC42BPA, TAS2R14, GHR, SLC35D4, OR4C15, ADAMTSL4, KRTAP20-2, NR2C2AP, SLC38A9, TANGO2, WNT7A, CDKN2B, NTN3, PARVA, CST7, DUS4L, FARP1, TP53TG3, SPRED3, NUTM2G, USP12, IKZF3, TRPM3, C1QA, CTNNA3, CHM, CEP152, UBE2C, EXOSC6, AP3B1, SPTSSB, BOD1L1, RP2, TMEM121, CHCT1, UBE2W, EPB41L5, KIR2DL5A, CCN2, RASGRP3, CLXN, FBXL14, HSPA12A, CELA2B, SIRPD, NLGN1, DNAJC6, EYS, NOX1, ST3GAL6, TAOK2, MT1H, CD19, MICU1, L3MBTL4, SH3BP1, ANKS1B, C12orf57, FBXO32, FBXO31, CDK5R1, SMARCC2, KLK8, COL6A2, RCAN2, LRRC55, SLC16A12, CDK5R2, DDIAS, SOX15, CCDC171, GZMM, PLA2G4D, VAMP3, ANKRD42, SMIM20, FLRT3, RNF38, LDB2, DPF2, PIGQ, TRIM55, ZNF225, RPL35A, DDT, FAM117A, MAGI1, ATP1A3, C9orf72, HCRTR1, SRGAP2, LYPD2, TCL1A, HTR2B, LARP1B, MORF4L2, HRH2, FAM86B1, GRIN2D, USP43, PLXDC2, TMEM207, PLA2G1B, WASHC4, NOD2, YY1AP1, NGLY1, PFKFB1, THOC2, CSTPP1, HNRNPUL2, FAM3A, RITA1, ZNF18, OR1F1, OPTN, TBC1D17, ZNF557, FEZ2, HOXC12, ASB3, AEBP1, KLRK1, ATPSCKMT, NBEAL1, TYRO3, CNPPD1, OR56A4, CD200, F13B, PRF1, TCERG1, SPESP1, BLNK, HEATR5A, NUP58, GPR50, FOXD2, SPRING1, SEMG2, FEM1A, ZNF518A, POLRMT, CPNE9, PRRG4, BCL2L1, CYP3A4, METTL9, HCN3, PLEKHH2, HERPUD2, FCER2, SSBP4, ABLIM1, TNFRSF11B, C17orf78, DAXX, ATP6V0E2, MTFP1, RLBP1, CHD9, ZNF257, FBXL20, MLLT10, SOX18, YIPF2, ATP11C, TMEM171, DMXL2, LRRC74A, SGPP2, FERMT2, HAUS5, COL18A1, MTMR6, NLN, CRHR2, UBE2D2, ZDHHC17, LCN10, CYFIP1, SLC16A6, NPHP4, HINT3, FCGR2B, DYNC2H1, MCM2, NECAP1, PSMA7, ASB12, FGD4, ADGRD1, ZNF550, ATXN7L3B, GADL1, P2RY10, KCNJ1, RPL10A, EIF4A3, SERP1, DNASE1L2, CIMAP1D, CEP192, MED30, RAB30, LRRC8E, BCDIN3D, GDF1, DYNLL2, DCHS1, LARGE1, ZNF280A, SCEL, SCARA5, USP17L2, MANBA, NEK4, VSIG10, GTF2F2, TNFRSF18, GPATCH2L, RETREG3, IPO4, RAD23B, HTR3D, PASK, RSRP1, HOPX, PEBP1, DAGLB, TBX21, SRP72, IQCK, NAP1L4, SKP1, LGALS3, RETREG2, LNX1, C12orf42, NFE2L2, ENGASE, LBH, SLC25A16, TMEM170A, NHLRC3, TFDP2, SERPINB8, AKAP5, CACHD1, CD28, NANOS1, UPF3B, ZKSCAN7, TNFRSF13C, OTUD4, CCR7, INPP1, ANKRD40CL, KDM7A, PDZD11, SNX13, VEGFB, PIK3C2A, TRIM68, UCN2, VTCN1, NPR3, ANXA11, CEACAM19, ZNF214, PGGT1B, KLF8, GREM1, CCDC112, ANTXR1, SMIM19, PRKCQ, TSLIG3B, H2AC16, APPL2, PPP2R2C, HS3ST1, EMX2, LIX1L, TMEM39A, WDR26, TES, SALL1, WDFY3, TEX13A, SLC9B2, TYMS, DDIT4L, LRMDA, RAB11FIP3, GATB, C1RL, HSD17B6, ENSA, IPO7, KIR2DS4, S1PR4, NOL3, UBE2Q2, TRIM72, IL16, KLF4, LAMA4, LGR6, GRHPR, BACE1, TIMP2, ZNF419, C1QL1, RIC3, MEGF6, TOP1, METTL15, BORCS7, NOL8, ZNF521, LHFPL6, PSMB11, PAWR, PITX1, SLITRK3, NIN, CHPT1, PTGDS, SBF1, STAP1, SLC31A1, ALPK1, HIP1R, SBK1, TUT1, MDGA1, BIN1, TRIO, ANKS4B, DOK5, SMAGP, ZFP1, DOCK4, SHANK3, SEL1L3, TMPRSS7, DYNC2I2, PHKA2, SLC17A1, CHAF1B, CXCR5, SERPINA2, PDPR, AGFG1, SLC7A4, NPPC, COL28A1, CDON, NPW, ATP6V0A2, TMEM156, FAM53B, MYH6, PANX3, FBLN2, HIRA, USP27X, SFR1, SLC25A38, SKIL, CD22, TTF2, HMOX2, EEIG1, CLDN19, ARHGEF3, OPRD1, CDC20B, KCNH4, BAG3, S1PR5, SLC1A6, METTL5, TMEM176A, CIB1, CCDC107, GDF15, FAR1, KRT24, PROX1, ARL5C, CACNG2, STK24, HEMK1, CHMP7, MIS18BP1, CTAGE4, KIAA1549L, CD96, TTC12, PIRT, ZC3H8, ITSN1, BTBD8, ANKLE1, HRH1, ATP6V0A1, FGF22, HBM, NOS2, TM4SF18, PIAS1, CCL24, SCPEP1, POLK, HDAC4, SLC4A1, ADGRG1, CTXN3, RHAG, TCP11, TLR2, TAF1A, GYPE, P2RX5, SRFBP1, C7orf57, CD52, ITGA4, NTN4, BCL2L14, CELF6, CYP2F1, ATG7, SPOPL, TSHZ1, DGKH, E2F3, LIM2, CHAC1, FAM111A, OSR1, TIMM17A, XKR5, C1orf53, SPHK2, SCLT1, PATJ, RND1, ZNF443, DHRS3, LCN2, TULP3, C6orf89, LCA5, JMJD6, ARIH2, PCCA, MRPS18B, OR2V2, RAB39B, MSH4, CCL28, FCRLA, IL2RB, ZDHHC22, DCAF4, AVL9, TCF19, SFT2D1, FABP3, RIMS3, FSTL3, ILDR1, CD24, LDHD, AGPS, DIO3, BLK, SORT1, HDIP1, EWSR1, NKAIN3, KLK11, SLITRK4, ROCK2, DZIP1, DTWD1, BMAL2, RP1L1, HK2, SLX4IP, CFAP46, POLH, CIT, TPO, PLXNA4, SETD6, MCTS1, GNAL, C19orf12, OR4D1, HPS6, SLC39A11, MMP23B, ADCY1, NPDC1, KRTAP13-1, FCRL1, TMEM165, MEAK7, KRT222, H2BC3, C19orf25, SLITRK6, ADAP2, ATAD2B, SH2D1A, CIRBP, UGT2B7, UACA, ASB10, NRP1, TP63, ADAM9, HUS1B, CATSPERE, GRPEL2, ZMYND11, OR3A2, ADGRG5, NXN, CYB561D1, SNX16, PARP16, ZBED4, SHARPIN, RNMT, SBSPON, EBF2, SPMIP10, NRDE2, MAPKAP1, CD58, CSF2, TSR2, RUSC2, RNF146, FAM81B, LAIR2, CD6, C1QC, CLCN5, ZNF688, SYPL1, NANP, FER, DNAJC22, ZXDB, GZMA, CORO2B, HDAC9, GPR161, DIAPH2, ZDHHC23, TXNRD1, SLC27A4, YIPF6, PPP2R2B, FAM151B, CNBD1, ZNF71, TGFBR3, ACAA1, RAB5IF, COMMD10, F10, HNRNPA2B1, TKTL2, CYP4Z1, DIABLO, BCR, SLC13A5, ACD, ARHGAP28, LRRC8A, ORAI2, CHL1, EVC2, IGFBP4, VCAN, ZAP70, PDE8B, SYT11, CDHR1, TMEM14A, WIPF2, SMIM12, CD36, PKN1, ZNF490, TMEM106C, RIF1, ZNF81, RPUSD3, NCF2, RASAL3, BCO2, ATG10, XKR8, PSMG4, VOPP1, ANOS1, FIZ1, RGMA, C9orf78, UBA2, TMEM109, GPR18, RNF175, RAB28, CARD11, DNAJC2, AKR1C4, IFNGR2, IFFO2, CREB5, ATR, PROCR, DGKG, ITGAV, UBASH3A, PPP1R42, GALNT7, METTL22, SLC7A8, GDAP2, ACACA, CTRB2, RBM19, ANKRD50, KLHL41, TRIM3, SLC47A1, SCGB1D2, NFYB, USP3, RILPL1, HSPA14, PPARGC1B, EGLN3, OR2T3, PA2G4, DST, SUMO1, CALR3, RCBTB2, ISLR, TP53I13, BAZ2B, TNFAIP2, ATP5MGL, USP20, SLC26A5, PPP1R3C, CEP290, TNRC6C, TCF3, BHLHA9, SH3GLB2, SEC14L4, CLCN6, GARRE1, FAF2, CD3G, ATAD5, PRRT3, H3C4, PIDD1, GASK1B, FMO5, B3GNT7, GNB1L, GOLIM4, MANEA, GPR153, PBX4, SOX21, FGD6, CTRB1, KRT71, FABP5, SNTB1, NOG, PHF20L1, RSAD1, RASGEF1A, SMARCD1, GORAB, OSBPL8, CEMIP, SAMSN1, PIM2, LCE4A, JARID2, TMEM97, UPF2, SLC35F4, BYSL, CDRT15, GCFC2, ACER3, MAP4K3, PHAF1, CEP85, NABP1, DEXI, UCP2, RCCD1, FPR2, HOOK3, TONSL, CELF4, TRNAU1AP, LTC4S, GNA15, SLC35A3, MAST4, ZNF644, ZSWIM5, TUBGCP3, LAT, BIVM, RPLP2, SEMA4C, SMC4, PHEX, ITPR3, ATG13, CHIT1, PMEPA1, RORB, KRTCAP2, GDF5, RELT, IFT52, GFI1, ABCD3, ISCU, TFR2, LMNB1, EIF5A2, PRSS1, CFL2, CAD, TBCC, KRT16, CFAP97, MRGPRG, ADORA2A, RNF217, BCLAF3, NCR3, LCN1, GNL2, AKAP9, ROCK1, ANKDD1A, CLPB, MBOAT4, PTGES, SNX22, PELP1, FGF17, KRTAP21-1, LRRK2, TRMT112, APH1A, PELO, NADK2, VTI1A, FRMPD1, PPP1R16B, ITGA7, NR2C1, LIG4, NME7, DTHD1, CHKA, MYPN, DRC11, ATP1B2, PCLO, CEP41, UBE2V2, THAP11, HOXA7, RBPJ, SGTB, LCTL, AMIGO2, JADE3, SYTL3, MS4A1, ZNRF2, KIF13A, FHIT, GSTO2, MRPL49, RNF25, COP1, CYP11B1, JRKL, PRSS23, POU3F1, SLC25A4, DDC, ENTREP1, CCNJ, CTU2, WFS1, PBXIP1, WWTR1, LAX1, TCFL5, MROH9, TSPAN6, PRPF39, PGK1, APMAP, SCN4A, DOCK8, ENPP2, PTPRE, PCED1B, DMXL1, WDR12, TDRKH, CCN6, ZNF543, PAX5, CHML, H4C2, CEP295, PLCG1, MICAL3, MMP10, CGRRF1, ADIPOR2, APOBEC3D, QTRT2, LARP6, OTUD7B, MED6, GPX4, ATG16L2, HEPH, TLE1, KCNA6, WFDC10B, CFAP410, AVIL, TMEM220, LCE3D, OR1A2, RELCH, PCDHB5, SLC36A4, PPIP5K2, NPHP1, ACAD9, RBM47, AHDC1, USP11, CNPY2, PTPRCAP, PERP, TMEM184C, PYGO2, SLC16A3, CYFIP2, PRR7, TAS2R50, DEFB124, ACOXL, CGAS, CCR6, BRCC3, LYZ, HNMT, SNRPG, CD247, CCDC61, SLC16A8, FBXO47, PTS, KCNMA1, KCNK10, CHRNA4, NIBAN3, ZNF267, CCDC85B, RNF187, SH2D2A, RGP1, LRRC20, ZNF250, CD8A, CFAP221, SDCBP, RAD50, EIF3A, RHCG, TBC1D2, ZCCHC18, NMRAL1, ISG20, GPN2, SCNN1A, STXBP1, TRIOBP, PKDREJ, PON2, PPP2R3A, GLIPR1, TNS3, SPON2, GNAT1, OR10W1, RNF207, NLRP3, PRAG1, TUBB3, IKBIP, HNRNPH3, SYCP2, LIN7A, CA11, SLC45A2, CYP2E1, BTLA, LENEP, GRIN1, WNT10B, DEPP1, GPR85, IFIT1B, PPP1R1A, SLC35G3, KIR2DS1, RASSF6, KRT73, POMGNT2, SLC44A2, ZDHHC12, FUT9, HOXB3, APC, ST8SIA3, CD5, PKP3, F2R, TOP6BL, RLIM, HCCS, SETD7, PRKACB, MYOC, OR2J1, SCN4B, GRAMD2B, IDE, DRC12, GUCA2A, CARMIL2, CRHR1, MAP3K7CL, OSBPL10, LRP11, IL17RD, ZDBF2, C3, RBM41, PCP4L1, TINAGL1, DENND5B, CSTF3, SLTM, PPP1R12A, MMUT, TFAP2B, NIPSNAP3A, KCNE2, VGLL1, SH3RF1, COX7A1, TET2, STUB1, FRMD8, CABP1, FANCM, HID1, CRX, ZNF134, ITK, SPRTN, SFRP4, RUNX3, PTPN1, CYB561, POMP, GZMH, PER3, ENTPD5, GP2, SEC11A, USP8, OSMR, MSTN, MGST1, PLEKHA1, ZNF831, TLCD1, CD33, HTATIP2, VN1R2, NSG1, MAGED1, DTX3, LCN6, OGFRL1, KLHDC2, IGFBPL1, CTBP1, CTSF, FCRL6, C1QL3, GCA, CEL, FLT4, CEACAM1, DCBLD1, CKM, CLDN17, OR2T11, MRPL9, PDZK1, TFF2, CHD3, ASMTL, UNC119B, ADAM30, NHERF1, PLPP5, GLRX5, NSRP1, MAN2B2, MAGOH, RASSF5, STARD4, ANKRD52, MAGEC1, REG3A, TMEM167A, SMPD3, LRATD2, HOXC11, GAMT, DYNLT3, SRSF7, PYHIN1, ARHGAP23, TANK, GEN1, IQCF1, CUTA, PRKCZ, KIR3DL1, E2F7, EIF2S3, FBXO21, PIP4K2A, CD79A, KCNAB3, EPB41L2, MAPRE2, DCTN4, NKG7, NEK3, AASS, CA6, TELO2, PKD2, LIG1, SIL1, BCAP31, TMED5, IFITM1, PVRIG, DDX21, PVALB, ALPK3, PSPN, PRPSAP1, SLX9, CSRP3, H4C3, WFDC2, VAT1, SSB, RTN4RL2, FKTN, HNRNPUL1, ZFP82, CNNM2, FXYD5, CDADC1, SLC38A6, VSX1, FAM131B, CFAP36, ASS1, CEP128, STOX1, HOXC6, NEDD8, HAND2, TCF7, CTSE, ERLIN1, PARPBP, PPIAL4A, CPNE8, ZNF256, CNOT2, BBS12, STAT4, COQ4, PHF13, CNTLN, GALNT3, KCNA1, HSPBP1, TXNIP, SLC5A4, P4HA3, GNLY, STPG1, VNN2, KRT23, RFFL, MLF2, IL32, GPSM3, CUL5, KLK10, ADAMTS7, ANKRD34C, TTC9, ORMDL3, SUV39H1, RRM1, TMF1, ARMCX2, MYH8, CSH2, BMI1, DLL3, ACOT11, PGAP2, TRABD2A, GDF2, CAPZB, ADAM18, BARX2, IL10, HAUS6, NEU2, FPGS, TMEM45B, PLBD1, ZFAND2B, WARS2, TPD52, CDC50B, S100B, SLC30A4, ASCL1, ERVW-1, SKAP1, CA5B, RANGRF, HMGXB4, GRHL1, SORCS1, BTNL9, RNF208, ATP6V1A, ZNF157, EIF3J, TSPOAP1, UNC45B, ESF1, RPA2, SLC30A8, SALL4, SPIB, LRRC49, BOLA3, H3C3, CNR2, NEO1, DPYD, PPP6R2, JMJD1C, HAPLN1, CYYR1, PLD1, PLA2G12B, ZNF211, ARL13B, PLAGL1, MBOAT1, PNPLA8, BACH2, POFUT4, P2RX7, CD7, SPRED1, SUGCT, UGGT2, CRYBG3, AVP, CEACAM6, TBC1D7, PNO1, ORAI1, ITGAM, TRIB2, IL22RA2, ZNF638, IER3IP1, AHSP, NUDT8, HYKK, CCNH, IFNA14, KIR2DL3, SLCO4A1, ST8SIA4, RPA1, SEC14L2, PAX9, A1BG, ACP3, PATE2, CNTFR, NUDT15, KRT39, TLE5, IPMK, CLEC7A, ZC2HC1A, PDZD4, PPP1R3F, KERA, PIGA, FCMR, CNOT11, VEGFA, KLF6, DDX43, AIRE, OR56B1, DHRS13, BTBD10, WDR76, RDX, ZNF408, IL15, IFNGR1, ECE1, NAIP, IGFBP5, OR4K13, AGO3, BACE2, ZDHHC18, MAPK11, RPS19, ROR1, ERV3-1, FAM216B, SCN3B, KIR2DL2, GPR65, SLC2A5, PAQR6, HYDIN, FAM135A, TBC1D12, MAML3, EOMES, SLC6A9, RPS4Y2, NHERF2, CPSF1, FREM3, APBA2, HES6, DCST1, RHD, FCRL3, ZNF69, GLYR1, SLC1A2, DHX29, ATP8B4, CCDC158, ENAM, CLRN3, ZNF10, PABIR3, MTRFR, CDC6, ZNF326, TEX35, KLKB1, TECRL, KRTAP10-11, ATP5IF1, CASQ1, PTCHD1, AP1AR, EDN3, DNASE1L3, PDAP1, EEA1, CDC20, RAX, ANKRD16, EDEM1, ANO5, ATP1A4, RB1CC1, GAL3ST4, KLHDC8A, SLC38A1, ID3, BCL11B, SF3A2, CXXC4, SCARF2, NFATC2, CDCA8, METTL21A, ZNF76, RCSD1, OR2T6, CFAP95, SACK1E, ALKBH6, P2RY8, ZNF140, TCAF2, ZNF296, RBMS1, LRWD1, TTN, ASB2, ZNF233, NCR1, ZNF596, NT5E, CATSPER3, GNE, C22orf23, PHOSPHO1, GFOD1, ADH1B, CLIP1, FKBP14, CDS1, LECT2, TNK1, MIMS2, XAGE5, BTBD16, CLEC12B, SLFN11, MTRF1, ZNF37A, KCNK13, RAB5B, SHOX2, UNG, LRIG3, INTS3, PTK2B, ELAC1, VPREB3, FAABTP, CEBPG, ANKRD34A, NEMF, LYST, APOF, ARHGEF10L, COL9A2, PLB1, FA2H, ORMDL1, RAB29, GPX7, PPP2R5C, TOMM40L, KIR3DS1, LEF1, SUN2, SPOCK1, ALOX5AP, SQLE, CTSK, MUC17, NPSR1, KIR3DL2, NAT9, NAB1, GNG7, SDR42E1, LY9, HMGCS1, S100PBP, GOLGB1, H2BC26, CGB2, GCSAM, KANSL1L, GZMB, ACTL10, TMTC2, QTRT1, P2RY14, ATPAF1, PRKCH, GSPT2, SPOCK2, CASP4, HDAC8, SLC34A1, ORC6, EPHX2, ITPKB, KIR3DL3, DSG4, GZMK, PGM2, RAB3B, VPS26B, OR7E24, PHF1, SKAP2, QSOX2, IDH1, TNFRSF10B, DCXR, TDP1, TCEAL2, SNRPE, AXIN2, MYBPH, ATP8A2, KCNC4, NIPBL, NIPAL4, DHX37, CARD16, AVEN, HGD, AKAP6, CHI3L2, HOOK2, GADD45G, DENND2C, MNDA, ZNF480, SLC16A5, WHAMM, LAMP3, TPM3, ERBB2, MACROH2A1, RUFY3, RHOH, MUC3B, GLS2, OAT, SCNN1D, FAM184A, FGL2, SLN, SYT15, P2RX1, CXCR3, MYH11, TPR, MAP6, ANKRD26, ANKRD33, HMCES, DENND1B, S100Z, IL20RB, PLA2G4A, PTPRK, ANXA6, VPS50, QSER1, SLC2A1, TREML2, GPS2, MTF1, SIT1, DEGS2, RPS27A, BSPRY, SIPA1L3, PRKD2, CXCR1, EPB41L4A, NIPAL2, ZNF354B, PFN2, KCTD16, TRAPPC4

Column: srep29046-s11.xls-506_GSEA_TF_only-Unnamed_1
Caption: Supplementary Table S10
Genes (423): HRH2, TPR, CEP295, SLC2A1, RBM47, ZNF267, PLA2G4A, FCRL6, ATG10, ZFC3H1, FHIT, ERBB2, SLC7A8, CARMIL2, NKG7, NFATC2, BTLA, FCRL2, GOLGB1, LEF1, APBA2, S100Z, FGFBP2, NIPSNAP3A, VN1R2, SH2D2A, TBC1D7, KIR3DL1, GPX7, AGAP2, JAK2, KLRK1, ZEB2, TIGIT, WASHC4, FCRLA, ALOX5AP, ADGRB3, RSRP1, IL10, SKAP1, SYCP2, IL7R, PTPRCAP, IL2RB, H4C3, RAB30, PTS, CXCR5, FER, GALNT3, MANEA, CUL5, ZFY, ABLIM1, SLC25A38, KIR2DL4, ZDBF2, PRSS23, TLE1, AKR1C3, C1QC, PGGT1B, FCRL1, NCR1, P2RY10, FCER2, CDK5RAP3, FGD6, TAS2R14, CFL2, NT5E, SLC44A2, LRMDA, PVALB, METTL15, P2RY14, ESF1, CEL, EBLN2, RRP12, IL15, BHLHA9, KRT23, CCR8, C1QA, DDX43, KDM7A, CST7, ROCK1, FPR2, E2F5, LAT, DCBLD1, MYO1E, CD52, MCTP1, CCDC112, BAZ2B, TNS3, GZMK, CEP152, WSB1, CARD16, DTHD1, FAR1, SLFN12, ARID5B, HNMT, ZAP70, IDH1, BCL11B, SLITRK4, PDPR, PPP2R2B, OLR1, DPYD, LYPD2, EEIG1, LAIR2, SLC38A1, STARD4, BANK1, TARP, CCR7, APC, ITK, EEA1, WDFY3, ATAD2B, CD3D, CD28, ADAMTS1, SPOCK2, ABCB4, ST3GAL6, FGD4, FBXO32, CHML, RAD50, SLC35G3, TMEM106C, RILPL1, TMEM176B, FAM151B, NSG1, TCL1A, PLEKHF1, OPTN, ANKRD50, FCGR2B, CD22, IKZF3, SKIL, SPON2, KIR2DL3, GPN3, TTC9, PIGA, TMEM176A, IFT88, KLRB1, GPR18, GZMB, PDZD4, ITPR3, TRABD2A, PLEKHG1, FAM135A, EPHX2, ZFYVE16, RHOF, CD96, SH2D1A, STAT4, RELCH, VNN2, VEGFA, DMXL2, CD3G, HNRNPH3, KIR3DS1, HGD, P2RX7, GZMA, RNF217, UGGT2, TLR2, NABP1, TFEC, CCL28, NIBAN3, PCED1B, HK2, MGST1, AKAP9, ERV3-1, ZNF443, BIN1, ZC2HC1A, LBH, SLC16A6, IL2RG, ADAM9, PAX5, KIR3DL3, TCERG1, ZNF644, KLF4, SRFBP1, NEO1, LCK, TMF1, SAMD3, LYST, LIN7A, SH2D1B, S1PR1, MAP4K3, LACC1, NBEAL1, KIR3DL2, CTSW, ALPK1, CARD11, SAMSN1, GZMH, TNRC6C, CD5, ETS1, ANO5, GNLY, EOMES, STAP1, F2R, GFOD1, CEP83, TPD52, STK17A, CNTLN, PRKACB, DHRS3, C3, ID3, FCRL3, NAIP, P2RX1, MLLT11, STAMBPL1, XAGE5, PHIP, NLRP3, SPIB, SORT1, PBXIP1, KIR2DS2, ZNF638, CYFIP2, CRYBG3, PATJ, NRP1, PLCG1, LY9, CEACAM6, NCR3, PRKCQ, ZNF326, TRIB2, GASK1B, SIRPD, FPGT, RNF157, IL2RA, CHI3L2, KIR2DL2, SNX10, CYP4Z1, PRF1, RB1CC1, CCNH, ZNF69, UBASH3A, LCN2, ADGRG1, BCLAF3, ZNF518A, ZDHHC21, ZNF257, SIDT1, RASGRP3, CLEC12B, P2RX5, MYOF, USP17L2, ZNF831, RHD, ARL5B, CEP290, CD6, OTUD7B, IFFO2, KLF6, SLC4A1, NSRP1, KIR2DS4, CHD1, PAIP2B, TFDP2, HDAC9, NOD2, CTSK, TCF7, RPS4Y2, CREB5, BOD1L1, PNPLA8, PLXDC2, SEL1L3, ACVR2A, S1PR5, CD7, CD200, SREK1, S100B, RASGRP1, CD36, IFIT1B, ADAP2, BACH2, LACTB, MDGA1, KIR2DS1, CD24, CD8A, ATP8B4, NIPAL2, TMEM156, PIK3C2B, CPNE8, ZNF117, CDC42BPA, RIF1, RAB39B, C9orf72, PTGDS, DIAPH2, CD19, SLAMF6, BLK, ECHDC1, ANKRD26, C12orf57, ADGRD1, MIS18BP1, IL32, CLIC3, LAX1, FAM117A, GEN1, GPM6A, SLC15A2, SCLT1, SYT15, H3C4, BLNK, PYHIN1, PPIG, OSBPL10, CD79A, PIK3C2A, TSPAN5, SIT1, CPED1, ENPP2, KCNMA1, CHKA, CD247, OSBPL8, ACP3, CYP3A4, OR2J1, DOCK4, VCAN, DST, SPRED1, OR6B2, KIR2DL1, CLEC7A, FCMR, P2RY8, CD2, RHOH, SLC35A3, GCSAM, RAB12, UACA, LRRK2, CXCR1, BCL2, PRKCH, ZNF37A, CNR2, EPB41L4A, ZNF354B, PDGFRB, TBX21, SLC22A15, SYTL3, TET2, MS4A1, TMTC2, CCDC88A, IFITM1, PIM2, PPP1R16B, PVRIG, FOSB, DDX21, CGAS, ANKDD1A, TGFBR3, PLEKHA1, RUFY3

Column: srep29046-s11.xls-79_GSEA_TF_only-Unnamed_1
Caption: Supplementary Table S10
Genes (65): NKG7, KLRK1, KIR3DL2, TMEM176A, GNLY, CD2, FCRL3, CTSW, BTLA, RASGRP1, GZMA, SH2D1A, ZFY, CD247, CD3G, KIR3DS1, CD3D, FCER2, OLR1, KIR2DL3, FOSB, GZMK, CD8A, CD28, FCMR, TGFBR3, CD22, FCRL6, ADGRG1, KLRB1, CD96, KIR2DS1, CST7, CD5, TCL1A, IL2RB, IL7R, SPOCK2, KIR2DL1, GZMB, PAX5, KIR2DS4, TMEM176B, SKAP1, FGFBP2, PRF1, SAMD3, IKZF3, NFATC2, P2RY10, SLAMF6, FCRLA, LEF1, CCR7, FCRL1, RHOH, CD24, MS4A1, IFITM1, ETS1, C3, KIR2DL2, KIR2DS2, ITK, CD79A
